Paper: PMC12320309
Gene lists read by software from the paper's tables and supplementary files (Rummagene). Names were converted to human gene symbols, whatever the organism studied; row order is not kept.

Column: 40001_2025_2976_MOESM6_ESM.docx-5-Gene_markers
Genes (42): KIR2DL4, STAT6, KIR3DL3, GATA3, KIR3DL2, CD19, VSIG4, STAT5B, HLA-DPA1, IL21, LAG3, BCL6, MS4A4A, CD86, CCL2, CD8B, CD79A, KIR2DL3, IL13, CCR7, IL10, KIR2DL1, HLA-DQB1, HLA-DRA, CD8A, KIR2DS4, STAT5A, STAT4, STAT1, STAT3, CD68, CTLA4, KIR3DL1, CD3D, CD2, HLA-DPB1, IL17A, FOXP3, CCR8, CD163, CD3E, IRF5

Column: 40001_2025_2976_MOESM6_ESM.docx-6-Activated_CD8_T_cell
Genes (26): IL2RB, GEMIN6, CD8A, PIK3IP1, PTRH2, CETN3, GPT2, GNLY, LCK, CSE1L, C1GALT1C1, GZMA, ZAP70, CD37, GZMH, CCT6B, NKG7, CD3G, GZMK, TIMM13, CD3D, ADRM1, CD69, MPZL1, CD3E, AHSA1

Column: 40001_2025_2976_MOESM6_ESM.docx-6-Activated_CD4_T_cell
Genes (25): ESCO2, KNTC1, ETS1, BRIP1, IARS1, RGS1, PRC1, PSAT1, NUF2, DUSP2, TRAT1, AIM2, CCR7, RTKN2, EXOC6, CCL5, SAMSN1, CCL20, CCNB1, SELL, KIF11, BIRC3, EXO1, CCL4, ITK

Column: 40001_2025_2976_MOESM6_ESM.docx-7-Gene_markers
Genes (8): CCL2, VSIG4, CD68, CD163, CD86, IRF5, MS4A4A, IL10
